Paper: PMC11143100
Source: Rummagene, which extracts columns of genes from supplementary tables. Genes are given as human symbols even where the study used another organism, and not in the table's order.

Column: 12672_2024_1061_MOESM1_ESM.xlsx-Table_S6-Unnamed_2
Genes (65): RPS3A, SYCE1L, DNAJA4, PATE4, CSMD1, CDC42EP3, TRPC4, ULK4, CNN2, CACNA1A, CCNJL, FSTL4, PATE3, CDCP2, TMEM59, SIAE, TECPR2, CYP46A1, AGBL4, IFNE, GNG2, LRRC38, PPARGC1B, TCEANC2, KCNC2, BRWD1, STT3A, ABCA7, MAMSTR, HMGN1, ACTC1, CHEK1, NTN5, IFNA8, IFNA1, ACSBG1, TRAK1, NID2, ANO2, SH3D19, PATE2, FUT2, RASIP1, COLEC12, FGF21, SPA17, RTRAF, IL1RAP, IZUMO1, PUS3, PATE1, GMNC, PAG1, ACRV1, GPR32, GABRA2, ZFP64, LDLRAD1, MON1B, RAPGEF1, SLCO3A1, LRBA, HYLS1, DNAH11, FUT1

Column: 12672_2024_1061_MOESM1_ESM.xlsx-Table_S7-Table_S7_Tightly_connected_network_of_67_shared_proteins_was_identified_through_protein_protein_interactionnetwork_analysis
Genes (47): NID2, GABRA2, NTN5, IFNA1, IZUMO1, GMNC, HMGN1, CDC42EP3, CNN2, CYP46A1, CCNJL, PATE2, LDLRAD1, LRRC38, CACNA1A, PATE4, MON1B, LRBA, IL1RAP, BRWD1, RAPGEF1, RASIP1, CSMD1, GPR32, FGF21, MAMSTR, RPS3A, STT3A, AGBL4, TRAK1, GNG2, DNAJA4, FUT1, KCNC2, DNAH11, TCEANC2, PATE1, ABCA7, ANO2, FUT2, PATE3, ACRV1, SIAE, ACTC1, COLEC12, CHEK1, ACSBG1

Column: 12672_2024_1061_MOESM1_ESM.xlsx-Table_S7-Unnamed_1
Genes (50): HYLS1, PATE4, CCNJL, GABRA2, PATE1, FSTL4, CACNA1A, GNG2, PATE2, SYCE1L, CHEK1, NTN5, TRPC4, PAG1, SH3D19, LRBA, NID2, GMNC, TMEM59, IFNA8, RASIP1, IFNE, FUT2, STT3A, MAMSTR, SPA17, CYP46A1, IZUMO1, COLEC12, TRAK1, MON1B, DNAH11, SIAE, TECPR2, KCNC2, LDLRAD1, ACSBG1, TCEANC2, SLCO3A1, IFNA1, RTRAF, CSMD1, FUT1, HMGN1, CNN2, RPS3A, ULK4, IL1RAP, PATE3, PPARGC1B

Column: 12672_2024_1061_MOESM1_ESM.xlsx-Table_S8-Unnamed_1
Genes (10): TMEM59, LDLRAD1, RPS3A, PATE1, PATE4, STT3A, ACRV1, HMGN1, RASIP1, DNAJA4

Column: 12672_2024_1061_MOESM1_ESM.xlsx-Table_S9-Table_S9_Detailed_results_of_PheWAS_results_of_hub_genes
Genes (8): RASIP1, DNAJA4, ACRV1, HMGN1, PATE4, STT3A, LDLRAD1, TMEM59
